Paper: PMC13768896
Gene lists read by software from the paper's tables and supplementary files (Rummagene). Names were converted to human gene symbols, whatever the organism studied; row order is not kept.

Column: v1.xml-TABLE_1-Gene_name
Genes (13): CCM2, CCT8, NPRL2, TBC1D24, NPRL3, ANO4, TSC1, DEPDC5, NARS1, KMT5B, SCN1A, CSTB, LGI1

Column: EPI-67-5990-s001.pdf-0-AARS1
Genes (50): AKT3, AMT, ADGRG1, ARHGEF15, ALDH9A1, ALPL, ADAM22, ALDH7A1, ATP13A2, ANKRD11, ARHGEF9, ADSL, ATP2A2, AP2M1, ATAD1, ALKBH8, ARX, ATP6AP2, ATP7A, ARFGEF2, ALG10, ALDH5A1, ATN1, ADGRV1, ARG1, ATP1A2, ADK, ACADSB, ARV1, ADRA2B, ANKH, ATP1A1, ALDH3B1, AFG3L2, APTX, ALDH4A1, ATIC, ATP6V0A2, ACTL6B, AARS2, ABAT, ASPM, ABCC8, ALG11, ASAH1, ALG13, ACY1, ATP6V1A, ATP1A3, AP3B2

Column: EPI-67-5990-s001.pdf-0-ATPAF2
Genes (50): CACNA1E, CDK5RAP2, BRD2, CHRNA7, CARS2, BSCL2, CLCN4, CEP152, CLN6, CACNA1A, CIC, CCDC88C, CNKSR2, CLCNKB, ATRX, CLN5, BTD, CABP4, CBL, CACNA1H, CACNB4, CLCN2, CACNA1D, CDK19, AUH, CHRNA2, CHD2, BCKDHB, CACNA1G, CACNA1B, CAD, CACNA2D2, BCS1L, CLCNKA, CERS1, CASR, CDKL5, CCND2, CHRNB2, BCKDK, CASK, BRAT1, CLN3, CHRNA4, CLN8, BCKDHA, CPAP, CELF2, ATXN2, CDON

Column: EPI-67-5990-s001.pdf-0-CNNM2
Genes (50): CYFIP2, DEGS1, DNAJC5, CUL4B, CPA6, CUX2, CPLX1, DHDDS, COX8A, D2HGDH, CSF1R, COQ2, CSTB, CPT2, DHFR, DALRD3, CPT1A, CNTNAP2, DLD, DHPS, COL18A1, DEPDC5, DDX3X, COX10, COLGALT1, CTSD, COQ8A, DNM1, DOCK7, DIAPH1, COQ4, DARS2, DBT, CRH, CNPY3, DNM1L, CNTN2, CNOT1, DENND5A, CSNK1G1, DCX, COL4A2, COX15, COL4A1, CTSF, DYNC1H1, COQ9, COL3A1, DPYD, DMXL2

Column: EPI-67-5990-s001.pdf-0-DYNC1I2
Genes (50): FBXO28, EPM2A, GABRA3, GAL, GABBR2, EIF2S3, ELP4, EMX2, GABRA1, DYRK1A, GABRA5, FGF13, ETHE1, FGF12, ETFDH, GABBR1, EEF1A2, GABRB3, FOXRED1, FKTN, FOXG1, EOMES, FTL, FH, FGD1, EARS2, FOLR1, ETFB, EFHC1, EIF3F, FKRP, FLNA, EHMT1, ERBB4, FRRS1L, GABRG2, FARS2, FGFR3, EML1, ETFA, GABRB1, FASN, GAMT, GAD1, EPG5, GABRA2, GABRD, FCSK, GABRB2, EPRS1

Column: EPI-67-5990-s001.pdf-0-GATAD2B
Genes (50): GPC3, GBA1, GNB1, GUF1, GOSR2, GRIA2, GRIN2B, HADH, GLRA1, HPD, GLUD1, GLUL, GFM2, GLYCTK, HCN4, IDH2, GLRB, HNRNPH2, GRIN2D, HDAC4, HTRA2, HCN2, HCN1, HNRNPU, GCDH, IQSEC2, GNAO1, INSR, HLCS, GRIN2A, GCK, GLS, HSD17B10, HS6ST2, GRIN1, GOT2, GLDC, HACE1, GSS, GPHN, GCH1, GRN, IER3IP1, GCSH, HMGCL, HNRNPH1, GRIA3, GATM, IQSEC1, GFM1

Column: EPI-67-5990-s001.pdf-0-IREB2
Genes (50): MAPK8IP3, ME2, KCNJ1, KCNH1, KCNC1, IVD, MAST1, ITPA, KIFBP, KCNJ11, KDM5C, KIF5A, LBR, KARS1, KCNQ3, L2HGDH, KCNT2, KCNA1, MACF1, KCNT1, LGI1, LGI2, LRPPRC, LARGE1, MBOAT7, KCNQ5, KANSL1, KMT2D, LIAS, MBD5, KCTD7, MARCHF6, KCNJ10, MDH2, KCNB1, MECP2, LAMA2, LMNB2, MEF2C, MAGI2, KCNA2, KCNK4, MCPH1, KAT6A, KDM6B, MDH1, KCNMA1, KCND2, KCNQ2, MAPK10

Column: EPI-67-5990-s001.pdf-0-MFF
Genes (48): NHLRC1, MOCS2, MLYCD, NRXN1, NDUFA2, NTRK2, NDUFS8, MOGS, NAXD, NDUFS4, NPRL3, NDUFAF6, NUP214, NDUFS1, NEU1, OFD1, MMACHC, NHLRC2, NDUFA1, NDUFS7, NEDD4L, NFASC, NEXMIF, NSF, NDP, MTHFS, NACC1, NDUFS3, NPRL2, NUP133, NARS2, MFSD8, MICAL1, NDE1, NAXE, NIPBL, MICOS13, MTHFR, MOCS1, P4HTM, OPHN1, NECAP1, NDUFV1, MTRFR, MT-ATP6, MTOR, NEUROD2, NUS1

Column: EPI-67-5990-s001.pdf-0-PACS2
Genes (50): PLP1, PIK3R2, PIGT, POMGNT1, PHGDH, PCBD1, PIGN, PAX6, PIGB, POMT1, PIGH, PQBP1, PDHX, PNKP, PIGS, PARS2, PNPO, PAFAH1B1, PC, PCDH12, PPP3CA, POLG, PANK2, PCCA, POMT2, PAK3, PDHA1, PAK1, PCDH19, PIGA, PIGV, PCNT, PRICKLE1, PIGM, PHF6, PIGQ, PIGP, PGK1, PET100, PRDM8, PLCB1, PDSS2, PPT1, PLA2G6, PDSS1, PLPBP, PPP2CA, PCCB, PHACTR1, PEX7

Column: EPI-67-5990-s001.pdf-0-PRICKLE2
Genes (50): SERPINI1, RARS2, PTEN, SDHA, SCN1B, SATB2, RAB39B, RBFOX1, SIX3, PRIMA1, SCN9A, SAMHD1, SETD5, QARS1, RAI1, RHOBTB2, QDPR, PTS, SAMD12, SIK1, SCARB2, SCO2, PTPN23, RYR3, RORB, RAPGEF2, SCN3A, SCN8A, SCN2B, RANBP2, PTCH1, PURA, SHH, PRRT2, RNASEH2B, SETBP1, SCN1A, RNASEH2A, RNASEH2C, ROGDI, RSRC1, RELN, SEMA6B, PRODH, SACS, RNF13, PSAT1, PSPH, RTTN, SCN2A

Column: EPI-67-5990-s001.pdf-0-SLC12A5
Genes (50): SLC25A15, SLC25A1, SLC9A6, SLC6A19, SMC1A, STRADA, STXBP1, SYNJ1, ST3GAL3, SLC25A42, SLC16A2, SLC6A5, SLC13A5, SLC25A12, SLC6A8, SLC2A2, SLC35A2, ST3GAL5, STARD7, STAG1, SLC46A1, SPTAN1, SNAP29, SYN1, SLC38A3, SLC19A3, SLC6A1, SLC6A9, AFG2A, SYNGAP1, SYP, SLC35A3, SRPX2, STIL, TACO1, SOX2, SLC1A3, SMARCC2, SMS, SLC4A10, SLC16A1, SZT2, SLC1A2, SUOX, STUB1, SLC25A22, SURF1, STX1B, SMC3, SLC2A1

Column: EPI-67-5990-s001.pdf-0-TBC1D24
Genes (44): ZIC2, TWNK, UGP2, WDR62, VPS13A, UGDH, WWOX, ZEB2, TREX1, TRRAP, TUBB2B, VARS1, UBE2A, TBX1, UBA5, YWHAG, TSC1, TRAPPC2L, TMEM70, TRPM6, TRMT1, WDR4, TRMT44, WDR45B, TBL1XR1, TUBA8, YEATS2, TRAK1, TCF4, TSC2, VPS13B, UBE3A, TPP1, TMEM94, TNRC6A, ZBTB11, ZNF142, WDR45, VDAC1, TCF7L2, VARS2, TCF20, TUBA1A, TGIF1
